Gene lists read by software from the paper's tables and supplementary files (Rummagene). Names were converted to human gene symbols, whatever the organism studied; row order is not kept.

Genes (1612): AACS, AAGAB, AASS, AATF, ABCA1, ABCA2, ABCA3, ABCB6, ABCB8, ABCF1, ABHD4, ABHD5, ABHD6, ABL2, ACACB, ACTA1, ACTG1, ACTL6B, ACTN2, ACTR1A, ACTR5, ACYP1, ADAM20, ADAMTS1, ADAMTS9, ADAT1, ADCY8, ADD3, ADGRB3, ADGRF5, ADGRG2, ADGRG6, ADGRL1, ADGRL3, ADH1B, ADNP2, ADSL, ADSS2, AEBP1, AFAP1, AFDN, AFF1, AGFG2, AGK, AHNAK, AHR, AJAP1, AKAP1, AKAP6, ALAD, ALAS2, ALDH2, ALDH3A1, ALDH5A1, ALK, AMD1, AMFR, AMOT, ANGPTL2, ANGPTL7, ANK2, ANK3, ANKRD1, ANKRD36, ANXA4, ANXA7, AOX1, AP1G2, AP1S1, AP2A2, AP2B1, AP3D1, AP4E1, APAF1, APC2, APEX2, APLP2, APMAP, APOBEC3C, APOBEC3G, APOC1, APPBP2, AQP1, ARAP2, ARF3, ARF4, ARFGAP3, ARHGAP22, ARHGAP26, ARHGAP6, ARHGEF17, ARHGEF7, ARIH1, ARL2, ARL4C, ARL4D, ARL6IP1, ARMC1, ARNT2, ARPC4, ARVCF, ASCC1, ASCC2, ASMT, ASMTL, ASPN, ASTN2, ASXL1, ATAD2, ATF6B, ATG4B, ATG5, ATMIN, ATN1, ATOX1, ATP11B, ATP13A1, ATP2C1, ATP2C2, ATP5MC3, ATP5ME, ATP5MF, ATP6AP2, ATP6V0E2, ATP6V1F, ATP7B, ATP8B1, ATPAF2, ATR, ATRX, ATXN1, ATXN7L3B, AXL, B3GALT2, B9D1, BAP1, BARD1, BAZ1B, BBIP1, BBLN, BBS4, BCAP31, BCAS3, BEST1, BICD1, BIN1, BIRC5, BLZF1, BMPR1B, BMPR2, BNC2, BOLA1, BPGM, BRAP, BRD4, BTBD7, BTK, BTN2A2, BTRC, BUB3, BUD31, C10orf88, C1D, C1QB, C1orf115, C1orf21, C1orf216, C5orf15, CA12, CA4, CACNA1A, CACNA2D2, CALCA, CALM1, CALR, CAMK1G, CAMKMT, CAMP, CAMSAP1, CAMSAP2, CAMTA1, CAP2, CAPG, CAPZA2, CASD1, CASP1, CASP2, CASQ2, CAV1, CAVIN1, CBL, CBR3, CBX6, CBX8, CCDC186, CCDC51, CCDC57, CCDC88A, CCDC91, CCL5, CCNB1, CCNB2, CCNJL, CCNL1, CCNO, CCP110, CCT2, CD164, CD1B, CD207, CD248, CD28, CD40, CD6, CD70, CD74, CD79A, CD99, CDC42, CDC42EP3, CDC45, CDC50B, CDH1, CDH6, CDHR5, CDK1, CDK13, CDK20, CDK2AP1, CDK5RAP1, CDK9, CDKN1A, CDKN1C, CDKN2A, CDR2L, CDSN, CDX2, CDYL, CEBPD, CEBPG, CELF2, CELSR1, CEMIP, CENPC, CENPI, CEP164, CEP250, CEP350, CEP55, CEP68, CES2, CFAP298, CFAP45, CFDP1, CFLAR, CHAF1A, CHAF1B, CHD4, CHIC2, CHN2, CHORDC1, CHPF2, CHRNA5, CHRND, CHST2, CIB2, CIDEC, CKAP4, CLC, CLCA2, CLCN3, CLEC11A, CLK3, CLMN, CLSTN1, CLSTN3, CLTA, CLTC, CLUL1, CMC4, CNMD, CNN3, CNNM3, CNOT3, CNOT8, CNOT9, CNPPD1, CNPY2, COG5, COL11A1, COL11A2, COL15A1, COL21A1, COL4A3, COL4A6, COL5A1, COL6A1, COL6A2, COLEC10, COLQ, COMMD8, COMP, COPE, COPS8, COQ7, CORO1B, COX15, COX4I1, CP, CPA3, CPD, CRAT, CREBZF, CREM, CRY2, CSF2, CSF2RB, CSGALNACT2, CSN2, CSNK2A2, CST1, CSTF1, CSTF2T, CTBP1, CTBP2, CTDSPL, CTNNAL1, CTNND2, CTRC, CTSB, CUL5, CUZD1, CXXC4, CYB561, CYB5R1, CYBB, CYFIP2, CYLC1, CYP11B1, CYP1B1, CYP21A2, CYP2A7, CYP2J2, CYP39A1, CYP3A4, CYP3A5, CYP3A7, CZIB, DAB2, DACH1, DAD1, DAG1, DAGLA, DARS1, DAZAP2, DBNDD1, DCAF11, DCAF13, DCAF8, DCLRE1C, DCN, DCTD, DCTN2, DCTN5, DCUN1D4, DDAH2, DDOST, DDX1, DDX10, DDX19A, DDX28, DDX3X, DDX46, DDX49, DDX52, DDX6, DEDD, DENND3, DESI1, DGCR2, DHCR7, DHRS2, DHX35, DHX9, DIAPH1, DICER1, DIO2, DKK3, DLC1, DLG1, DLG3, DMP1, DNAH3, DNAJC9, DNASE1, DOCK9, DRAM1, DRG1, DST, DSTYK, DTNB, DTX3, DUS4L, DUSP11, DUSP12, DUSP2, DUSP3, DUSP4, DUT, DVL2, DYNC1LI1, DYRK1A, DYRK2, DYRK3, E4F1, EDA, EDIL3, EDNRA, EEF1A2, EFCAB14, EFEMP1, EFNA4, EFS, EGR1, EIF1, EIF2B1, EIF2S3, EIF3B, EIF3D, EIF3F, EIF4A3, ELANE, ELAVL1, ELL, ELL2, ELMO2, ELOA, ELOC, ELOVL1, ELP5, EML2, EML3, EMX1, ENDOG, ENDOU, ENO1, ENOSF1, ENTREP1, EPHA2, EPHA4, EPHB2, EPO, EPS8L1, EPYC, ERAL1, ERAP1, ERBB4, ERCC1, ERCC4, ERG28, ERH, ERLIN1, ESR1, ETF1, ETS2, EVI2B, EXD2, EXOG, EXOSC2, EXOSC9, EXPH5, EXTL3, F5, F8, FA2H, FABP4, FABP6, FAM168A, FAM171A1, FAM234B, FAM3C, FAM50A, FAM8A1, FARS2, FASLG, FASTK, FAXDC2, FBN2, FBXL15, FBXL8, FBXO21, FBXO42, FBXW12, FBXW2, FDX1, FGD1, FGF2, FGF21, FGF23, FGF5, FGFR1, FGFR2, FGL2, FH, FHL5, FLNA, FLOT1, FNBP4, FOXA2, FOXD3, FOXG1, FOXK2, FSCN1, FTO, FYB1, FZD1, GABARAPL1, GABBR2, GALNT3, GALNT7, GALR1, GANAB, GARRE1, GAS2L1, GATA4, GATAD1, GATB, GBE1, GBP1, GBP2, GCAT, GCM1, GCNT1, GDI2, GEM, GEMIN6, GFAP, GFOD1, GGA2, GGA3, GGPS1, GH1, GIMAP6, GLCE, GLYR1, GMDS, GMPR, GMPS, GNAI3, GNB5, GNL3L, GP5, GPD1, GPD1L, GPD2, GPHN, GPNMB, GPR137, GPR17, GPR176, GPR21, GPR37L1, GPR4, GPR88, GPS2, GPSM3, GRB10, GRIK1, GRIN2C, GRINA, GRK6, GRPEL1, GRSF1, GRWD1, GSK3A, GSTT2, GTF2H2, GTF2I, GTF2IRD2B, GTPBP6, GZMH, H1-6, H2AC4, H2AP, H2BC12, H3-3A, H4C11, HAAO, HACD2, HADH, HAO1, HAP1, HARS2, HCFC1, HCN2, HDAC3, HDAC4, HDDC2, HDGFL3, HDLBP, HEBP2, HEXIM1, HFE, HGD, HGF, HGH1, HIF1AN, HILPDA, HIP1R, HIPK2, HIPK3, HIRIP3, HLA-DQA1, HLA-DRB4, HMBOX1, HMCES, HMGB1, HMGCR, HMGCS2, HNF4A, HNMT, HNRNPC, HNRNPD, HNRNPDL, HNRNPM, HNRNPUL1, HOXA10, HOXA2, HOXA6, HPS1, HRK, HS2ST1, HS6ST1, HSD17B4, HSD17B8, HSDL2, HSF2, HSPA4L, HSPA5, HSPBP1, HSPD1, HTR2C, HTR6, HTRA1, HTT, HUNK, IBTK, ICE2, ID4, IDH3A, IDO1, IDS, IDUA, IER2, IER3, IFNGR1, IGF1R, IKBKB, IL13RA1, IL1RAP, IL7R, IMPG1, ING2, INPP4B, INPP5F, INPP5K, INSM1, INTS1, INTS6, IP6K1, IRF5, ITGA2B, ITGA7, ITGB1BP1, ITGB5, ITGBL1, ITIH2, ITIH5, ITM2A, IVD, IZUMO4, JADE3, JAK3, JMJD6, JRK, JUN, KARS1, KAT2A, KAT6B, KCNB2, KCND1, KCNE2, KCNK3, KCNMA1, KDELR3, KDM4A, KHSRP, KIAA0040, KIAA0513, KIAA0586, KIF22, KIF2C, KIF3C, KIF5C, KLF1, KLF10, KLF3, KLF4, KLHL24, KLHL27, KLK13, KLK2, KLK3, KLK5, KMT2B, KNOP1, KPNA4, KPNB1, KRCC1, KRIT1, KRT10, KRT15, KRT6A, KRT81, KRTAP4-7, KTN1, L1CAM, LAMA2, LAMA3, LAMA4, LAMA5, LAMB3, LAMP1, LAMP2, LAMP3, LBP, LCMT2, LDOC1, LEFTY2, LENEP, LEPROTL1, LHPP, LHX2, LIAS, LIFR, LIG4, LILRA2, LILRB2, LIMK1, LLGL1, LMAN1, LMNA, LMO7, LMTK2, LONP1, LOXL2, LPAR4, LPIN1, LRAT, LRIG2, LRP12, LRP6, LRRC1, LRRC14, LRRN2, LSM1, LSM12, LSM14B, LSM3, LSM4, LSM5, LSM7, LST1, LTB4R, LY6E, LY6G6C, LYL1, LYPD1, LYRM4, LYSET, LYST, MAD2L1, MAD2L1BP, MAFB, MAFF, MAGEA4, MAGI1, MAGI2, MAGOH, MAGOHB, MAK, MAML1, MAN2A1, MAP2K6, MAP3K13, MAP3K3, MAP3K9, MAP4, MAP4K2, MAPK10, MAPKAPK2, MAPRE3, MARCKS, MARCKSL1, MARK1, MATK, MAU2, MAX, MBD5, MBIP, MBNL3, MBOAT7, MCF2L, MCM3AP, MCM6, MCUB, MCUR1, MDM2, MED13, MED13L, MED24, MEF2A, MEFV, MERTK, MET, METTL17, METTL22, METTL3, MFAP5, MFGE8, MFN1, MFNG, MGAT5, MGST2, MIA3, MICA, MID2, MIIP, MINDY3, MKI67, MKNK1, MKRN1, MLH3, MMP14, MOAP1, MOB1A, MON1B, MORC1, MORC2, MORC3, MPG, MPIG6B, MPO, MPST, MPZ, MR1, MRC2, MRM1, MRM2, MRPL9, MRPS12, MRPS18A, MRPS28, MRPS31, MRS2, MRTO4, MS4A2, MSRB2, MSX2, MT1X, MTA2, MTAP, MTDH, MTERF3, MTF2, MTG1, MTM1, MTO1, MTRR, MTSS1, MTX2, MVK, MYBL2, MYBPH, MYF6, MYH14, MYL12A, MYO1B, MYO1D, MYOT, NAGA, NBPF1, NCBP1, NCBP2, NCF4, NDE1, NDN, NDUFA13, NDUFB6, NDUFB8, NDUFC1, NDUFS1, NDUFS2, NEK2, NEK3, NEMF, NENF, NET1, NEURL1, NEUROD2, NEUROD6, NF1, NF2, NFATC1, NFATC2IP, NFATC3, NFKB2, NFKBIA, NFS1, NGLY1, NID1, NIPBL, NKAIN1, NKRF, NKTR, NKX2-1, NLGN1, NME1, NME5, NME6, NME7, NMU, NOC4L, NOTCH2, NPAS2, NPHP1, NPR2, NPRL3, NPY1R, NR2F6, NR3C1, NR3C2, NRP1, NRP2, NRXN1, NRXN3, NSG1, NSMAF, NSUN3, NTRK3, NTS, NUAK1, NUBP1, NUCB1, NUDCD3, NUDT11, NUDT15, NUDT21, NUFIP1, NUP58, NUP62, NUP88, NUP98, OAS1, OBSL1, ODAM, OLFM1, OPA1, OR1E1, OR3A1, OR6A2, ORC2, OSBPL11, OSBPL3, OSBPL7, OSGIN2, OSM, OSR2, P2RX5, PACC1, PADI4, PAH, PAK1, PAK6, PAPOLB, PARD6A, PARK7, PASK, PATZ1, PAX8, PAXBP1, PBOV1, PCCA, PCDH11X, PCDHGC3, PCMT1, PCNA, PDCL, PDE3B, PDE4D, PDE4DIP, PDE7B, PDE8A, PDGFD, PDK2, PDLIM4, PDP1, PDXK, PDYN, PDZD2, PEMT, PEX11A, PEX7, PFAS, PFDN1, PFDN4, PFKFB3, PFN2, PGRMC2, PGS1, PHACTR2, PHF2, PHF20, PHF3, PHKA2, PHOX2B, PICALM, PIGB, PIGN, PIGO, PIK3C3, PIK3R3, PIM1, PIM2, PIP4K2A, PITPNA, PITPNB, PITPNC1, PIWIL1, PKP2, PKP4, PLA2G2A, PLA2G4C, PLA2G7, PLAAT4, PLBD1, PLCB1, PLCH1, PLD2, PLEC, PLEKHB2, PLK1, PLK3, PLPP1, PLPPR2, PLXNC1, PMP2, PMPCA, PMPCB, PNPLA3, PODXL, PODXL2, POLR2D, POP1, POSTN, POT1, POU4F3, PPBP, PPFIA1, PPIB, PPID, PPIL2, PPM1A, PPP1CA, PPP1R10, PPP1R12A, PPP1R2, PPP1R3D, PPP1R7, PPP2R1B, PPP2R5C, PPP2R5D, PPP2R5E, PPP4R3B, PPP5C, PPP6R3, PRAME, PRCP, PRDX3, PRG2, PRKACG, PRKAR2A, PRKCB, PRKCH, PRPF31, PRPSAP1, PRR3, PRR5, PRRC2C, PRSS22, PRSS23, PRSS8, PSAP, PSEN1, PSEN2, PSENEN, PSG5, PSKH1, PSMA1, PSMB3, PSMB7, PSMB9, PSMC5, PSMD1, PSMD14, PSMD4, PSMD9, PSME3, PSME3IP1, PTGER3, PTGS1, PTMA, PTPA, PTPN11, PTPN14, PTPN2, PTPRA, PTPRB, PTPRU, PUDP, PUM1, PVR, PXDC1, PXMP4, PYGO1, QPRT, R3HDM1, R3HDM4, RAB1B, RAB5A, RABAC1, RABEPK, RABGGTB, RAD23A, RAD51C, RALGPS1, RANBP3, RANGRF, RAPGEF2, RAPGEF5, RASGRP2, RASSF2, RBBP4, RBBP6, RBFOX2, RBM19, RBM25, RBM6, RBMX2, RBMXL2, RCHY1, RECK, REEP1, REEP4, RET, RETREG1, RFC5, RFPL1, RFWD3, RFX3, RFXANK, RGP1, RGS11, RGS16, RGS2, RGS4, RHBDF1, RHBDL1, RHCG, RHD, RHOBTB3, RHOT2, RIBC2, RING1, RIOK2, RIOK3, RIOX2, RIT1, RMND1, RND3, RNF126, RNF128, RNF14, RNF141, RNF8, RNPEPL1, RO60, RPA3, RPL10L, RPL11, RPL26L1, RPLP0, RPRD2, RPS11, RPS16, RPS19, RPS27A, RPS6KA6, RRAD, RRBP1, RRP1, RRP7A, RSAD1, RSBN1, RSL1D1, RTCB, RTF1, RTN4, RUBCNL, RXYLT1, S100A10, S100A9, S100B, SAMM50, SARDH, SART1, SCAI, SCAMP4, SCARB2, SCCPDH, SCG3, SCGB1D2, SCIN, SCLY, SCMH1, SCNN1B, SCNN1G, SCP2, SCRN1, SCYL3, SDC3, SDHAF3, SDS, SEC23B, SEC24D, SEC61G, SEC62, SECISBP2, SEL1L, SELE, SELENOP, SEMA3B, SEMA4D, SENP5, SENP6, SEPHS1, SERINC2, SERINC5, SERP1, SERPINA1, SERPINE1, SERPINF1, SESN1, SETD3, SF3B1, SFI1, SFSWAP, SFTPD, SGCD, SGPP1, SGSH, SH3BGR, SH3BGRL, SH3BP2, SH3GLB2, SHANK2, SHC3, SHOC2, SHROOM2, SIGLEC6, SIGMAR1, SINHCAF, SIRT3, SIX3, SKIC8, SLAMF7, SLC10A3, SLC13A3, SLC14A1, SLC15A2, SLC16A1, SLC16A5, SLC16A7, SLC16A8, SLC17A1, SLC25A20, SLC25A4, SLC26A6, SLC27A3, SLC28A3, SLC29A1, SLC2A1, SLC2A6, SLC30A1, SLC35F2, SLC35F6, SLC38A10, SLC38A7, SLC39A2, SLC39A9, SLC3A1, SLC4A1, SLC4A4, SLC4A7, SLC5A12, SLC6A11, SLC6A6, SLC7A1, SLC7A6, SLC9D1, SLCO1A2, SLCO2A1, SLCO4C1, SMAD3, SMAD6, SMARCA1, SMARCA2, SMC5, SMN1, SMPD2, SMPX, SMTN, SNCA, SNN, SNRK, SNRNP200, SNRPD2, SNTB2, SNTG2, SNX19, SOCS5, SORBS1, SORBS3, SOX1, SOX10, SOX12, SOX4, SOX9, SPAG5, SPAM1, SPATA6, SPATS2L, SPCS2, SPEG, SPG7, SPHK2, SPINK2, SPOCK2, SPOCK3, SPON1, SPOUT1, SPRY4, SPTBN5, SRBD1, SREBF2, SRF, SRGAP3, SRM, SRP14, SRP72, SRPK3, SRPX2, SRRT, SRSF11, SSTR2, SSX2IP, SSX3, ST3GAL2, ST3GAL6, ST8SIA4, STAMBP, STARD13, STAT5B, STAT6, STC1, STC2, STK24, STK3, STK38, STX11, STX12, STX4, STX6, STX8, STXBP1, SUCO, SULT1C2, SULT2A1, SUPV3L1, SUSD4, SVIL, SYMPK, SYNCRIP, SYNJ1, SYT17, SYT2, TAC1, TAF2, TAF6L, TANK, TAOK2, TARDBP, TASOR2, TAT, TBC1D1, TBC1D22A, TBC1D9, TBC1D9B, TBCC, TBL1X, TBL3, TBP, TBX3, TBX4, TBXT, TCEAL1, TCF3, TCF4, TCN1, TDO2, TDRD3, TEAD4, TENM1, TESC, TF, TFAP2A, TFCP2L1, TFF3, TFPT, TFRC, TG, TGFA, TGFB2, TGFB3, TGFBRAP1, TGIF1, TGM2, TGM3, TGM4, THBS4, THOC2, THOC5, THRA, THSD7A, TIA1, TIAM2, TIE1, TIMM17B, TIMM8A, TIMP2, TIMP3, TLR3, TMA16, TMCC1, TMED10, TMEM243, TMEM45A, TMEM94, TMOD2, TMPRSS11D, TMX2, TNC, TNFRSF10B, TNFRSF10D, TNFRSF11B, TNFRSF14, TNFRSF25, TNFRSF4, TNIP2, TNNT3, TNP2, TOM1L1, TOMM34, TOMM70, TOR1AIP1, TOX, TP53BP1, TPBG, TPGS2, TPM4, TPMT, TRA2A, TRADD, TRAF3, TRAF3IP2, TRAK1, TRAPPC3, TRH, TRIM10, TRIM23, TRIM27, TRIM31, TRMT13, TRPM3, TRPV4, TSBP1, TSC22D3, TSN, TSPAN31, TSPAN5, TSPAN8, TSPYL4, TTBK2, TTC23, TTF1, TTLL7, TUBGCP4, TUSC2, TXNDC9, TXNL4A, UBE2B, UBE2D3, UBE2S, UBL4A, UCHL5, UGT2B17, ULK1, UNC5B, UQCRC1, USO1, USP1, USP15, USP2, USP46, USP7, USP8, USPL1, UTP3, VAMP3, VAPB, VASP, VCL, VCP, VDAC3, VEGFA, VPS13A, VPS72, WAPL, WASL, WDR43, WDR45, WDR74, WDR83OS, WEE1, WFDC8, WIPI1, WNT11, WTAP, WWC3, WWP1, WWP2, XAF1, XRCC4, XRCC5, XYLB, XYLT1, YAF2, YLPM1, YPEL1, YTHDC2, YY1, ZBED1, ZBTB10, ZBTB16, ZBTB18, ZBTB20, ZBTB43, ZDHHC13, ZFP2, ZFR, ZFYVE21, ZFYVE9, ZKSCAN5, ZMYM1, ZMYM2, ZMYM3, ZMYM5, ZMYND11, ZNF107, ZNF142, ZNF207, ZNF22, ZNF224, ZNF24, ZNF250, ZNF268, ZNF3, ZNF318, ZNF343, ZNF410, ZNF451, ZNF473, ZNF507, ZNF510, ZNF576, ZNF589, ZNF609, ZNF654, ZNF710, ZNF84, ZPBP, ZSWIM1
Column: 41598_2022_11143_MOESM2_ESM.xlsx-diffstruct_1b-Genes
Caption: and the pathways used for the network-level analysis were supplied in the Supplementary Table **S1**  Supplementary Table S1

Genes (670): AATF, ABCA2, ABCF1, ABHD5, ABL2, ACTA1, ACTL6B, ACYP1, ADAMTS1, ADAT1, ADGRB3, ADGRF5, ADGRG6, ADH1B, ADSL, ADSS2, AFF1, AHNAK, ALAD, ALDH2, ALDH5A1, ALK, AMOT, ANGPTL2, ANGPTL7, ANK2, ANK3, AP2A2, AP2B1, AP4E1, APAF1, APC2, APLP2, APOC1, APPBP2, ARAP2, ARHGAP22, ARHGEF7, ARL2, ARL4D, ARNT2, ARPC4, ASPN, ASXL1, ATP13A1, ATP2C1, ATP5ME, ATP7B, ATP8B1, ATR, ATXN1, ATXN7L3B, AXL, BAP1, BARD1, BBIP1, BEST1, BIN1, BLZF1, BMPR2, BRD4, BUB3, C10orf88, C1D, C1orf115, C1orf21, CA12, CACNA2D2, CAMK1G, CAMKMT, CAMP, CAMTA1, CAP2, CAPG, CASD1, CASP2, CAV1, CAVIN1, CBX6, CBX8, CCDC186, CCL5, CCNJL, CCNL1, CCP110, CD1B, CD6, CD99, CDC42, CDH1, CDK13, CDK9, CDKN1A, CDKN1C, CDR2L, CDX2, CDYL, CELF2, CELSR1, CEP250, CEP350, CEP68, CES2, CFLAR, CHAF1A, CHORDC1, CHRND, CLC, CLMN, CLSTN1, CMC4, CNMD, CNNM3, CNOT3, CNPY2, COL11A1, COL15A1, COL6A2, COMMD8, COMP, COPE, COQ7, CPA3, CPD, CREM, CRY2, CSF2, CSGALNACT2, CSN2, CSNK2A2, CST1, CSTF1, CTBP2, CTDSPL, CTNNAL1, CTNND2, CXXC4, CYB561, CYLC1, CYP21A2, CYP2A7, CYP2J2, CYP3A4, CYP3A5, CYP3A7, CZIB, DAB2, DACH1, DAD1, DAZAP2, DCAF11, DCAF13, DCTD, DDAH2, DDX1, DDX28, DDX6, DGCR2, DHCR7, DHX35, DHX9, DIO2, DLG1, DLG3, DMP1, DNAH3, DOCK9, DRG1, DST, DUSP12, DUSP2, DUSP3, DYRK1A, DYRK2, E4F1, EDIL3, EEF1A2, EFCAB14, EFEMP1, EGR1, EIF1, EIF2B1, EIF3B, EIF3D, ELAVL1, ELL, ELOA, ELOC, EMX1, ENDOG, ENO1, ENOSF1, EPHA4, EPHB2, ERAL1, ERAP1, ERCC4, ERH, ETS2, EXOSC9, EXPH5, F8, FABP4, FAM168A, FAM234B, FAM3C, FAM50A, FARS2, FASLG, FAXDC2, FBXW12, FGD1, FGF2, FGFR1, FLNA, FLOT1, FOXA2, FOXD3, FZD1, GARRE1, GATA4, GBP1, GDI2, GFAP, GFOD1, GIMAP6, GLCE, GMDS, GMPS, GNB5, GNL3L, GPD1, GPD1L, GPR21, GPR37L1, GPR4, GPR88, GRIK1, GRIN2C, GRINA, GRK6, GRPEL1, GRSF1, GSTT2, GTPBP6, H2AP, H2BC12, H4C11, HACD2, HADH, HDDC2, HEBP2, HGF, HIF1AN, HIP1R, HIPK2, HIPK3, HLA-DQA1, HMCES, HMGB1, HMGCS2, HNF4A, HNMT, HNRNPD, HOXA10, HOXA6, HRK, HS6ST1, HSD17B4, HSDL2, HSPA4L, HSPD1, ID4, IDH3A, IDS, IER2, IL13RA1, INPP4B, INSM1, IP6K1, ITGA2B, ITGB1BP1, IVD, IZUMO4, JADE3, KARS1, KAT6B, KCNB2, KDELR3, KHSRP, KIF22, KIF3C, KLF10, KLHL27, KLK2, KNOP1, KRT15, KRT6A, L1CAM, LAMA3, LAMA4, LAMP1, LAMP2, LBP, LCMT2, LDOC1, LEFTY2, LENEP, LEPROTL1, LIFR, LLGL1, LMAN1, LMNA, LMO7, LOXL2, LPAR4, LPIN1, LRAT, LRP6, LSM12, LSM4, LY6E, LY6G6C, MAD2L1BP, MAFF, MAGEA4, MAML1, MAN2A1, MAP2K6, MAP3K13, MAP3K3, MAP4, MAPK10, MAPKAPK2, MATK, MAX, MBIP, MBOAT7, MCM6, MCUB, MCUR1, MDM2, MED13L, MEF2A, MERTK, MET, METTL22, MFGE8, MFN1, MIIP, MINDY3, MKNK1, MLH3, MOAP1, MOB1A, MRC2, MRM1, MRM2, MRPL9, MRPS12, MRPS18A, MRPS31, MT1X, MTDH, MTERF3, MTO1, MTRR, MTX2, MVK, MYBPH, MYOT, NCBP1, NCBP2, NDN, NDUFB6, NDUFB8, NDUFC1, NDUFS1, NDUFS2, NEK2, NEK3, NEMF, NEURL1, NFS1, NIPBL, NKX2-1, NLGN1, NME6, NMU, NOTCH2, NPAS2, NPHP1, NPRL3, NR3C2, NRXN1, NRXN3, NSG1, NSUN3, NUBP1, NUCB1, NUDCD3, NUP62, OBSL1, OLFM1, OR3A1, OSBPL11, OSM, OSR2, P2RX5, PACC1, PAH, PAK1, PARD6A, PCNA, PDE4DIP, PDGFD, PDLIM4, PDP1, PDYN, PDZD2, PEMT, PEX11A, PFAS, PGS1, PHF2, PHF20, PHKA2, PICALM, PIK3C3, PIP4K2A, PITPNB, PKP4, PLA2G4C, PLA2G7, PLAAT4, PLBD1, PLCB1, PNPLA3, PODXL, POP1, POT1, POU4F3, PPBP, PPIB, PPP1R3D, PPP2R5C, PPP5C, PRG2, PRKACG, PRPF31, PRPSAP1, PRR3, PRSS22, PRSS23, PSEN1, PSKH1, PSMA1, PSMB9, PSMD1, PSMD14, PSMD9, PTGS1, PTPN14, PTPRB, PXDC1, R3HDM4, RAB5A, RABAC1, RAD23A, RAPGEF2, RAPGEF5, RBBP6, RCHY1, RFPL1, RFWD3, RFX3, RGP1, RHCG, RHD, RHOBTB3, RHOT2, RIOK2, RND3, RNF126, RNF128, RO60, RPRD2, RPS27A, RRBP1, RSL1D1, RTF1, RTN4, RUBCNL, RXYLT1, S100A10, S100A9, SAMM50, SCAI, SCAMP4, SCCPDH, SCG3, SCGB1D2, SCLY, SCRN1, SCYL3, SDC3, SDHAF3, SEC23B, SEC24D, SEC61G, SEC62, SELE, SEPHS1, SERINC5, SERP1, SERPINA1, SF3B1, SFI1, SGCD, SH3BP2, SH3GLB2, SHC3, SHOC2, SIGLEC6, SIGMAR1, SIX3, SKIC8, SLAMF7, SLC16A5, SLC16A7, SLC16A8, SLC17A1, SLC27A3, SLC28A3, SLC29A1, SLC2A6, SLC30A1, SLC35F6, SLC38A7, SLC4A4, SLC4A7, SLC6A6, SLC9D1, SLCO1A2, SLCO2A1, SMAD3, SMARCA1, SMN1, SMPX, SNCA, SNRK, SNTB2, SOCS5, SORBS3, SOX1, SOX12, SOX4, SOX9, SPAM1, SPATA6, SPG7, SPOCK2, SPOCK3, SPON1, SPOUT1, SREBF2, SRRT, SRSF11, SSX2IP, ST3GAL2, ST3GAL6, ST8SIA4, STAMBP, STC1, STC2, STK38, STX11, STX4, STX6, STXBP1, SULT1C2, SUPV3L1, TAC1, TAF6L, TANK, TAOK2, TASOR2, TBCC, TCEAL1, TCF4, TENM1, TESC, TFAP2A, TG, TGFA, TGFBRAP1, TGM3, TGM4, THOC2, THRA, THSD7A, TIA1, TIAM2, TIMM8A, TMCC1, TMEM243, TMEM94, TMPRSS11D, TNFRSF10D, TNFRSF14, TNFRSF25, TNIP2, TNNT3, TNP2, TOM1L1, TOR1AIP1, TP53BP1, TPM4, TRA2A, TRAF3IP2, TRAK1, TRAPPC3, TRIM23, TRIM31, TRPM3, TRPV4, TSPAN31, TSPAN5, TTBK2, TTF1, TTLL7, TXNDC9, UBE2D3, UBE2S, UGT2B17, ULK1, UQCRC1, USP7, UTP3, VAPB, VASP, VCP, VPS72, WASL, WDR45, WDR74, WTAP, WWC3, XAF1, XRCC5, YY1, ZBTB18, ZBTB20, ZDHHC13, ZFYVE9, ZMYM1, ZMYM2, ZMYM5, ZNF107, ZNF142, ZNF22, ZNF24, ZNF268, ZNF318, ZNF343, ZNF410, ZNF576, ZNF589, ZNF654, ZNF84
Column: 41598_2022_11143_MOESM2_ESM.xlsx-diffstruct_1b-Upregulated
Caption: and the pathways used for the network-level analysis were supplied in the Supplementary Table **S1**  Supplementary Table S1

Genes (989): AACS, AAGAB, AASS, ABCA1, ABCA2, ABCA3, ABCB6, ABCB8, ABHD4, ABHD6, ACACB, ACTG1, ACTL6B, ACTN2, ACTR1A, ACTR5, ADAM20, ADAMTS9, ADCY8, ADD3, ADGRG2, ADGRL1, ADGRL3, ADNP2, AEBP1, AFAP1, AFDN, AGFG2, AGK, AHR, AJAP1, AKAP1, AKAP6, ALAS2, ALDH3A1, AMD1, AMFR, ANGPTL2, ANKRD1, ANKRD36, ANXA4, ANXA7, AOX1, AP1G2, AP1S1, AP2A2, AP3D1, APEX2, APMAP, APOBEC3C, APOBEC3G, AQP1, ARF3, ARF4, ARFGAP3, ARHGAP26, ARHGAP6, ARHGEF17, ARHGEF7, ARIH1, ARL4C, ARL6IP1, ARMC1, ARVCF, ASCC1, ASCC2, ASMT, ASMTL, ASTN2, ATAD2, ATF6B, ATG4B, ATG5, ATMIN, ATN1, ATOX1, ATP11B, ATP2C2, ATP5MC3, ATP5MF, ATP6AP2, ATP6V0E2, ATP6V1F, ATPAF2, ATRX, B3GALT2, B9D1, BAZ1B, BBLN, BBS4, BCAP31, BCAS3, BICD1, BIN1, BIRC5, BMPR1B, BNC2, BOLA1, BPGM, BRAP, BTBD7, BTK, BTN2A2, BTRC, BUD31, C1QB, C1orf216, C5orf15, CA4, CACNA1A, CALCA, CALM1, CALR, CAMSAP1, CAMSAP2, CAPZA2, CASP1, CASQ2, CBL, CBR3, CCDC51, CCDC57, CCDC88A, CCDC91, CCNB1, CCNB2, CCNO, CCT2, CD164, CD207, CD248, CD28, CD40, CD70, CD74, CD79A, CDC42EP3, CDC45, CDC50B, CDH6, CDHR5, CDK1, CDK20, CDK2AP1, CDK5RAP1, CDKN2A, CDSN, CEBPD, CEBPG, CEMIP, CENPC, CENPI, CEP164, CEP350, CEP55, CES2, CFAP298, CFAP45, CFDP1, CHAF1B, CHD4, CHIC2, CHN2, CHPF2, CHRNA5, CHST2, CIB2, CIDEC, CKAP4, CLCA2, CLCN3, CLEC11A, CLK3, CLSTN3, CLTA, CLTC, CLUL1, CNN3, CNOT8, CNOT9, CNPPD1, COG5, COL11A2, COL21A1, COL4A3, COL4A6, COL5A1, COL6A1, COL6A2, COLEC10, COLQ, COPS8, COQ7, CORO1B, COX15, COX4I1, CP, CRAT, CREBZF, CSF2RB, CSTF2T, CTBP1, CTDSPL, CTRC, CTSB, CUL5, CUZD1, CYB5R1, CYBB, CYFIP2, CYP11B1, CYP1B1, CYP39A1, CYP3A5, DAG1, DAGLA, DARS1, DBNDD1, DCAF8, DCLRE1C, DCN, DCTN2, DCTN5, DCUN1D4, DDOST, DDX10, DDX19A, DDX3X, DDX46, DDX49, DDX52, DEDD, DENND3, DESI1, DHRS2, DIAPH1, DICER1, DIO2, DKK3, DLC1, DNAJC9, DNASE1, DRAM1, DSTYK, DTNB, DTX3, DUS4L, DUSP11, DUSP4, DUT, DVL2, DYNC1LI1, DYRK2, DYRK3, EDA, EDNRA, EFCAB14, EFNA4, EFS, EGR1, EIF1, EIF2S3, EIF3F, EIF4A3, ELANE, ELL2, ELMO2, ELOVL1, ELP5, EML2, EML3, ENDOU, ENOSF1, ENTREP1, EPHA2, EPO, EPS8L1, EPYC, ERBB4, ERCC1, ERG28, ERLIN1, ESR1, ETF1, EVI2B, EXD2, EXOG, EXOSC2, EXTL3, F5, FA2H, FABP6, FAM171A1, FAM8A1, FASTK, FAXDC2, FBN2, FBXL15, FBXL8, FBXO21, FBXO42, FBXW2, FDX1, FGF21, FGF23, FGF5, FGFR2, FGL2, FH, FHL5, FNBP4, FOXG1, FOXK2, FSCN1, FTO, FYB1, GABARAPL1, GABBR2, GALNT3, GALNT7, GALR1, GANAB, GAS2L1, GATAD1, GATB, GBE1, GBP2, GCAT, GCM1, GCNT1, GDI2, GEM, GEMIN6, GGA2, GGA3, GGPS1, GH1, GLYR1, GMPR, GNAI3, GP5, GPD2, GPHN, GPNMB, GPR137, GPR17, GPR176, GPS2, GPSM3, GRB10, GRWD1, GSK3A, GTF2H2, GTF2I, GTF2IRD2B, GZMH, H1-6, H2AC4, H3-3A, HAAO, HAO1, HAP1, HARS2, HCFC1, HCN2, HDAC3, HDAC4, HDGFL3, HDLBP, HEXIM1, HFE, HGD, HGH1, HILPDA, HIRIP3, HLA-DRB4, HMBOX1, HMCES, HMGCR, HNRNPC, HNRNPDL, HNRNPM, HNRNPUL1, HOXA2, HPS1, HS2ST1, HS6ST1, HSD17B8, HSF2, HSPA5, HSPBP1, HTR2C, HTR6, HTRA1, HTT, HUNK, IBTK, ICE2, IDO1, IDUA, IER3, IFNGR1, IGF1R, IKBKB, IL1RAP, IL7R, IMPG1, ING2, INPP5F, INPP5K, INTS1, INTS6, IRF5, ITGA7, ITGB5, ITGBL1, ITIH2, ITIH5, ITM2A, JAK3, JMJD6, JRK, JUN, KAT2A, KCND1, KCNE2, KCNK3, KCNMA1, KDM4A, KIAA0040, KIAA0513, KIAA0586, KIF2C, KIF5C, KLF1, KLF3, KLF4, KLHL24, KLK13, KLK3, KLK5, KMT2B, KPNA4, KPNB1, KRCC1, KRIT1, KRT10, KRT81, KRTAP4-7, KTN1, LAMA2, LAMA5, LAMB3, LAMP3, LBP, LEPROTL1, LHPP, LHX2, LIAS, LIG4, LILRA2, LILRB2, LIMK1, LMNA, LMTK2, LONP1, LRIG2, LRP12, LRRC1, LRRC14, LRRN2, LSM1, LSM14B, LSM3, LSM5, LSM7, LST1, LTB4R, LYL1, LYPD1, LYRM4, LYSET, LYST, MAD2L1, MAFB, MAGI1, MAGI2, MAGOH, MAGOHB, MAK, MAP2K6, MAP3K9, MAP4K2, MAPRE3, MARCKS, MARCKSL1, MARK1, MAU2, MAX, MBD5, MBNL3, MCF2L, MCM3AP, MED13, MED24, MEFV, METTL17, METTL3, MFAP5, MFNG, MGAT5, MGST2, MIA3, MICA, MID2, MKI67, MKRN1, MMP14, MON1B, MORC1, MORC2, MORC3, MPG, MPIG6B, MPO, MPST, MPZ, MR1, MRC2, MRM2, MRPS12, MRPS28, MRS2, MRTO4, MS4A2, MSRB2, MSX2, MTA2, MTAP, MTF2, MTG1, MTM1, MTSS1, MYBL2, MYF6, MYH14, MYL12A, MYO1B, MYO1D, NAGA, NBPF1, NCF4, NDE1, NDUFA13, NENF, NET1, NEUROD2, NEUROD6, NF1, NF2, NFATC1, NFATC2IP, NFATC3, NFKB2, NFKBIA, NGLY1, NID1, NKAIN1, NKRF, NKTR, NME1, NME5, NME7, NOC4L, NPR2, NPY1R, NR2F6, NR3C1, NRP1, NRP2, NSMAF, NTRK3, NTS, NUAK1, NUDT11, NUDT15, NUDT21, NUFIP1, NUP58, NUP88, NUP98, OAS1, ODAM, OPA1, OR1E1, OR6A2, ORC2, OSBPL3, OSBPL7, OSGIN2, PADI4, PAK6, PAPOLB, PARK7, PASK, PATZ1, PAX8, PAXBP1, PBOV1, PCCA, PCDH11X, PCDHGC3, PCMT1, PDCL, PDE3B, PDE4D, PDE4DIP, PDE7B, PDE8A, PDK2, PDLIM4, PDXK, PEX7, PFDN1, PFDN4, PFKFB3, PFN2, PGRMC2, PHACTR2, PHF3, PHOX2B, PICALM, PIGB, PIGN, PIGO, PIK3R3, PIM1, PIM2, PITPNA, PITPNC1, PIWIL1, PKP2, PKP4, PLA2G2A, PLCH1, PLD2, PLEC, PLEKHB2, PLK1, PLK3, PLPP1, PLPPR2, PLXNC1, PMP2, PMPCA, PMPCB, PODXL2, POLR2D, POSTN, PPFIA1, PPID, PPIL2, PPM1A, PPP1CA, PPP1R10, PPP1R12A, PPP1R2, PPP1R7, PPP2R1B, PPP2R5D, PPP2R5E, PPP4R3B, PPP6R3, PRAME, PRCP, PRDX3, PRKAR2A, PRKCB, PRKCH, PRPF31, PRR5, PRRC2C, PRSS8, PSAP, PSEN2, PSENEN, PSG5, PSMB3, PSMB7, PSMC5, PSMD4, PSME3, PSME3IP1, PTGER3, PTMA, PTPA, PTPN11, PTPN2, PTPRA, PTPRU, PUDP, PUM1, PVR, PXMP4, PYGO1, QPRT, R3HDM1, RAB1B, RABEPK, RABGGTB, RAD51C, RALGPS1, RANBP3, RANGRF, RASGRP2, RASSF2, RBBP4, RBFOX2, RBM19, RBM25, RBM6, RBMX2, RBMXL2, RECK, REEP1, REEP4, RET, RETREG1, RFC5, RFXANK, RGS11, RGS16, RGS2, RGS4, RHBDF1, RHBDL1, RIBC2, RING1, RIOK3, RIOX2, RIT1, RMND1, RNF14, RNF141, RNF8, RNPEPL1, RPA3, RPL10L, RPL11, RPL26L1, RPLP0, RPS11, RPS16, RPS19, RPS6KA6, RRAD, RRP1, RRP7A, RSAD1, RSBN1, RTCB, RTN4, S100B, SARDH, SART1, SCARB2, SCIN, SCMH1, SCNN1B, SCNN1G, SCP2, SDS, SEC23B, SECISBP2, SEL1L, SELENOP, SEMA3B, SEMA4D, SENP5, SENP6, SERINC2, SERPINE1, SERPINF1, SESN1, SETD3, SFSWAP, SFTPD, SGPP1, SGSH, SH3BGR, SH3BGRL, SHANK2, SHROOM2, SINHCAF, SIRT3, SLC10A3, SLC13A3, SLC14A1, SLC15A2, SLC16A1, SLC25A20, SLC25A4, SLC26A6, SLC2A1, SLC35F2, SLC38A10, SLC39A2, SLC39A9, SLC3A1, SLC4A1, SLC5A12, SLC6A11, SLC7A1, SLC7A6, SLCO4C1, SMAD6, SMARCA1, SMARCA2, SMC5, SMPD2, SMTN, SNN, SNRNP200, SNRPD2, SNTG2, SNX19, SORBS1, SOX10, SOX4, SPAG5, SPATS2L, SPCS2, SPEG, SPHK2, SPINK2, SPRY4, SPTBN5, SRBD1, SRF, SRGAP3, SRM, SRP14, SRP72, SRPK3, SRPX2, SSTR2, SSX3, ST3GAL6, STARD13, STAT5B, STAT6, STK24, STK3, STX12, STX8, SUCO, SULT1C2, SULT2A1, SUSD4, SVIL, SYMPK, SYNCRIP, SYNJ1, SYT17, SYT2, TAF2, TARDBP, TAT, TBC1D1, TBC1D22A, TBC1D9, TBC1D9B, TBL1X, TBL3, TBP, TBX3, TBX4, TBXT, TCF3, TCN1, TDO2, TDRD3, TEAD4, TF, TFCP2L1, TFF3, TFPT, TFRC, TGFB2, TGFB3, TGIF1, TGM2, THBS4, THOC5, TIA1, TIE1, TIMM17B, TIMP2, TIMP3, TLR3, TMA16, TMED10, TMEM45A, TMOD2, TMX2, TNC, TNFRSF10B, TNFRSF11B, TNFRSF25, TNFRSF4, TOMM34, TOMM70, TOR1AIP1, TOX, TPBG, TPGS2, TPMT, TRADD, TRAF3, TRAK1, TRH, TRIM10, TRIM27, TRMT13, TSBP1, TSC22D3, TSN, TSPAN8, TSPYL4, TTC23, TUBGCP4, TUSC2, TXNL4A, UBE2B, UBL4A, UCHL5, UNC5B, USO1, USP1, USP15, USP2, USP46, USP8, USPL1, VAMP3, VCL, VDAC3, VEGFA, VPS13A, WAPL, WASL, WDR43, WDR83OS, WEE1, WFDC8, WIPI1, WNT11, WWP1, WWP2, XRCC4, XYLB, XYLT1, YAF2, YLPM1, YPEL1, YTHDC2, YY1, ZBED1, ZBTB10, ZBTB16, ZBTB43, ZFP2, ZFR, ZFYVE21, ZKSCAN5, ZMYM3, ZMYND11, ZNF207, ZNF224, ZNF250, ZNF3, ZNF451, ZNF473, ZNF507, ZNF510, ZNF609, ZNF710, ZPBP, ZSWIM1
Column: 41598_2022_11143_MOESM2_ESM.xlsx-diffstruct_1b-Downregulated
Caption: and the pathways used for the network-level analysis were supplied in the Supplementary Table **S1**  Supplementary Table S1

Paper: PMC9065671 (part 2 of 4)
